Gene lists read by software from the paper's tables and supplementary files (Rummagene). Names were converted to human gene symbols, whatever the organism studied; row order is not kept.

Genes (10): ADRB1, ADRB2, ATP2A2, CACNA1C, CASQ2, CHRM2, GAPDH, KCND3, PLN, SLC8A1
Column: Table_1.docx-0-Gene
Caption: (FastStart Roche), 0.37 μL of forward primers, and 0.37 μL of reverse primers (see **Supplementary Table 1**)  Click here for additional data file

Paper: PMC6616252
